Gene lists read by software from the paper's tables and supplementary files (Rummagene). Names were converted to human gene symbols, whatever the organism studied; row order is not kept.

Genes (79): AACS ADAM10 ADAM17 AKT3 ALDOA ANK2 ANXA11 AP3M2 ARHGAP1 ATF2 ATP1A2 BCL2L2 CCNG1 CDK4 CEBPA CLIC4 CREB1 CS CTCF CUX1 CYP7A1 DLX4 DSTYK DUSP2 EGLN3 ENTPD4 ERCC1 FAM117B FOS FOXA2 FOXJ3 FOXP1 FUNDC2 G6PC3 GALNT10 GRHL2 GYS1 HNF1A HNF4A IGF1R IQGAP1 JUN LAMC1 MAP3K12 MAP3K3 MAPK11 MARK1 MDM2 MECP2 MYC NCAM1 NDRG3 NFATC2IP NR1H4 NUMBL PCDH20 PDK4 PKM PRKRA RAB11FIP1 RAB6B RAC1 RAD21 RHOA SERPINB3 SIRT6 SLC7A1 SLC7A11 SMAD4 SOCS3 SRF TBX19 TGFBR2 TPD52L2 TRIB1 UBAP2 VAV3 WNT1 XPO6
Column: Table_1.DOCX-0-LIST_OF_THE_GENE_ABBREVIATIONS

Paper: PMC11604432
